Gene lists read by software from the paper's tables and supplementary files (Rummagene). Names were converted to human gene symbols, whatever the organism studied; row order is not kept.

Genes (90): ADD1, ALS2CL, ANK2, ANKRD46, ANXA5, APOB, ARAP3, ATP6AP1, BANF1, CCN2, CCND1, CDC20, CDCA7, CDK4, CPE, CRIPT, CSNK1E, CUEDC2, CYTH3, DCAF15, DSP, DTL, ECD, EPN1, FEM1B, FRS2, GJA1, GNAI1, GNB4, H3-3A, HECTD4, HERPUD1, HMGCR, IGF2BP3, ITGA6, IVNS1ABP, KCNAB2, KCTD10, LRRC58, LRRTM3, LTBP3, MAGED1, MAPK6, MORF4L1, MORF4L2, NCAM1, NES, NRP2, OCIAD1, PCDHGC3, PCLAF, PCNT, PCOLCE, PFN2, PIAS4, PJA2, PLET1, RAMAC, RASA4, RASL11A, RBL2, RBM3, RCN3, RLIM, RTF2, SDF4, SELENOS, SEMG2, SLC25A53, SORBS2, SPAG7, SRI, SUCO, TAGLN, TCF12, TGM1, TIMM17A, TIMP2, TK1, TLE5, TMSB10, UBALD2, UBE2C, UBL3, UNC13D, WDFY3, WWP2, ZFAND5, ZFP36L2, ZNF414
Column: mmc2.xlsx-WOEvsWT-Gene_name

Paper: PMC12126736
